Gene lists read by software from the paper's tables and supplementary files (Rummagene). Names were converted to human gene symbols, whatever the organism studied; row order is not kept.

Genes (30): CXCR3, CCL26, CD40, CD3D, CD8B, TAP1, IL15RA, LCK, CXCL9, IL2RA, IFNG, PSMB9, IL12RB2, CD80, TNFRSF4, PSMB8, CD8A, IL2RG, STAT4, IL12RB1, CXCL11, CD3E, IL2, CXCL10, CCL5, CD40LG, ICOS, ZAP70, TBX21, IL15
Column: DataSheet_1.docx-3-Gene_Name
Caption: progression, RNA-seq was next conducted to reveal the molecular signature of tissue metaflammation ( **Supplementary Figure 1**)  Click here for additional data file

Genes (27): CD40LG, TBX21, LCK, ISLR, RBP7, TTC36, VPS13D, GSTA4, CCL5, NNAT, SBSPON, CCL26, IFNG, IL2RG, CD8B, STAT4, COLGALT2, TSPO, CD40, CD8A, LAYN, IL15RA, ZAP70, GPX3, CTSW, CD3E, IL15
Column: DataSheet_1.docx-4-Target
Caption: progression, RNA-seq was next conducted to reveal the molecular signature of tissue metaflammation ( **Supplementary Figure 1**)  Click here for additional data file

Paper: PMC8311854
